Source: Rummagene, which extracts columns of genes from supplementary tables. Genes are given as human symbols even where the study used another organism, and not in the table's order.

Genes (5): FAS LIPE LPL PC PCK2
Column: ajas-29-11-1593.nxml--Genes
Caption: annealing temperature and the sequence references of the expected PCR products are shown in **Table 1**  Specific primers used for real-time quantitative polymerase chain reactionβ-actinFASLPLCPT-1HSLPEPCKPC

Paper: PMC5088379
